Gene lists read by software from the paper's tables and supplementary files (Rummagene). Names were converted to human gene symbols, whatever the organism studied; row order is not kept.

Genes (112): BCOR, KIF26A, FBXW7, TFAP2C, CFAP54, KMT2C, MTOR, ZFHX3, SLC19A1, TONSL, PTEN, SIGLEC9, RAD51C, RAD52, PIK3R1, STT3A, RAD54L, FAT3, GCNA, TP53, CDC23, ZBED6, ABRAXAS1, CAMTA1, FANCF, TAS2R31, CTCF, PIK3CA, ABCC1, FRG1, FANCI, RAD51, DISP2, H4C2, PPP2R1A, MRE11, TAF1, BRIP1, LRP1B, BLTP1, FANCE, LAMA2, DGKA, PTPN13, FAAP24, FANCB, HOOK3, RAD51B, KRAS, FGFR2, CUX1, EMSY, UBA7, TNC, POLE, PHEX, PLXND1, CHD4, FANCL, TTC6, ARID5B, MSH2, ATCAY, BRD4, KMT2B, RAD51D, NBN, FAT1, SACS, SPEG, BARD1, POLR3B, FBN2, BRCA2, WT1, GPR50, ARID1A, ATR, ZMYM4, BRCA1, DYNC2H1, CHEK2, ANK3, PALB2, PLXNB2, CTNNB1, RICTOR, FAM135B, FANCA, FANCG, RAD50, CDYL, RAD54B, MLH1, FANCM, HNRNPCL1, ATM, FANCC, RIPOR3, CHEK1, VNN1, MSH6, FANCD2, ZC3H13, ARHGAP35, TAF2, SLX4, HEATR1, PMS2, ZFHX4, XIRP2, MON2
Column: 41467_2022_28568_MOESM3_ESM.xlsx-Sheet1-Supplementary_Data_A_list_of_112_genes_selected_for_a_target-gene_sequencing
Caption: Supplementary Data

Paper: PMC8854701
